Gene lists read by software from the paper's tables and supplementary files (Rummagene). Names were converted to human gene symbols, whatever the organism studied; row order is not kept.

Genes (5): PBRM1 PREX2 KMT2D CUL9 SETD2
Column: 12916_2022_Article_2467.nxml--mRNA_group
Caption: mass. Therefore, we collected extra samples from participants with benign renal masses (n = 7**3**)  Diagnostic performance of candidate emRNAs for distinguishing localized clear cell renal cell carcinoma (ccRCC) patients from patients with benign renal massesUnivariatepCUL9KMT2DPBRM1PREX2SETD2

Paper: PMC9404613
